Source: Rummagene, which extracts columns of genes from supplementary tables. Genes are given as human symbols even where the study used another organism, and not in the table's order.

Genes (6): ABCG2 BIRC7 FN1 GAPDH H1-2 RGS5
Column: main.nxml-Table_1-Gene

Paper: PMC12124598
